Paper: PMC10590909 (part 4 of 4)
Gene lists read by software from the paper's tables and supplementary files (Rummagene). Names were converted to human gene symbols, whatever the organism studied; row order is not kept.

Column: Table_5.xlsx-Table_S5_GSEA-Unnamed_112
Caption: Click here for additional data file
Genes (31): ADCY6, BRAF, CTSA, CYBA, FGF12, FGF4, GART, GRIN1, GRM1, H2BC8, HSPA2, HTR7, IFNG, IL22RA1, ITGA3, KCNMB4, NDUFA11, NDUFC2, OR13C2, PCK2, PIK3CB, PPP2R1B, PPP2R5B, PTPRC, ROCK2, SNRPB, SYK, TCF7L2, TP53, UBE3B, UQCRB

Column: Table_5.xlsx-Table_S5_GSEA-Unnamed_113
Caption: Click here for additional data file
Genes (31): CD40LG, CHP1, CHUK, COL4A4, COX6A2, CUL4A, E2F2, FGF13, H2AB2, HTR2A, IFNB1, IFNGR1, ITGA2B, KITLG, MRAS, NDUFB10, NDUFS1, NECTIN3, OR1G1, PAPSS1, PCK1, PIK3CD, PIK3CG, PLA2G2C, PPID, RAB11FIP4, SEMA7A, SMAD2, SOD1, TPP1, TRA2B

Column: Table_5.xlsx-Table_S5_GSEA-Unnamed_114
Caption: Click here for additional data file
Genes (31): APC2, ARHGEF1, CALML6, CD40, CLDN4, CLTA, CUL4B, EPHA1, FGF1, GAB1, GALR3, GRIN2B, GSK3B, H2AJ, IFNB1, ITGA8, MAPK3, MICB, NDUFS8, NDUFV2, OR3A3, ORC1, PAPSS2, PHKG1, PLA2G1B, RAF1, SH3GL1, SNRPB2, VAV1, VAV3, WNT1

Column: Table_5.xlsx-Table_S5_GSEA-Unnamed_115
Caption: Click here for additional data file
Genes (29): ANAPC2, ARAF, CBLB, CLTB, COX6A1, COX6B1, CYBB, EPS15, EXOC4, FASLG, HTR1F, IFNAR1, ITGA7, MAPK8, MYLK3, NCAM2, NDUFB6, NDUFC1, NT5M, NTN4, OR1Q1, ORC2, PDPK1, PHKG2, PRKCB, PTCH2, PUF60, RPS6KA1, SNRPD3

Column: Table_5.xlsx-Table_S5_GSEA-Unnamed_116
Caption: Click here for additional data file
Genes (29): ADCY4, ADCY7, CALML6, CBL, CCNE2, CLDN3, CLN3, DNM1L, EP300, EPHA5, FANCL, FGF2, GHR, HTR2C, IFNAR2, ITGA5, ITGB3, MAPKAPK3, NCAM1, NDUFC2, NDUFS4, OR13A1, PIK3R1, PRKCG, SHC2, SOD2, SRSF5, TNFRSF10B, UQCRH

Column: Table_5.xlsx-Table_S5_GSEA-Unnamed_117
Caption: Click here for additional data file
Genes (29): ANAPC4, ATF4, ATP5F1C, CD58, CDK6, CLTC, CXCL1, EIF4E1B, EPHA7, FGF21, GUCY2D, HSPA1A, IFNAR1, IFNG, IKBKG, IL18RAP, IL21, IMPDH1, ITGB4, MYH14, NDUFB7, NDUFS1, OPRL1, PDE1A, PIK3R2, RAB3B, SNRNP70, UQCRFS1, WNT7A

Column: Table_5.xlsx-Table_S5_GSEA-Unnamed_118
Caption: Click here for additional data file
Genes (27): ACP2, ACTB, BAD, CXCL9, EPHA3, ERBB4, FBP2, GIPR, GSK3B, H2BC13, HRAS, IL20RB, IMPDH2, IRS1, NDUFV1, NDUFV2, NEGR1, OR5H6, ORC4, PCBP1, PDGFRB, SHC1, SMURF2, TFRC, TNFRSF10C, UQCRC2, VASP

Column: Table_5.xlsx-Table_S5_GSEA-Unnamed_119
Caption: Click here for additional data file
Genes (28): BAX, CACNA1A, CACNG2, CCNB2, CDC23, CLDN11, EPHA2, GAA, H2BC10, HTR2B, IFNAR2, IL17RA, IL2RA, ITGB5, LIPE, MAPK9, NDUFB6, NDUFB8, OR6F1, PIP4K2B, PLCB3, POLR3H, PPIL1, SH3GL2, TJP1, UQCRC1, WNT7B, ZNF274

Column: Table_5.xlsx-Table_S5_GSEA-Unnamed_120
Caption: Click here for additional data file
Genes (28): ACP5, CBLB, CDK7, COX7B2, EPHA4, FGF23, GH1, GRIN1, H2BC9, IL22RA1, MAPK1, MAPK10, MICA, MKNK2, NDUFS4, NDUFS6, NTRK2, OPRM1, OR2M5, PLCB4, POLR2J3, PSEN1, SDC3, SF3B6, SHC4, SMAP1, SRC, WASF2

Column: Table_5.xlsx-Table_S5_GSEA-Unnamed_121
Caption: Click here for additional data file
Genes (28): ADCY5, BRAF, CACNG3, CASP3, CBL, CLDN7, EIF4E2, GALR2, GRIN2A, H2BC17, IL20RA, ITGB6, LIF, MAD2L2, NAGA, NDUFB3, NDUFB7, NDUFB9, OR8D2, PIK3CG, PIK3R3, POLR1A, PTEN, RAB11FIP2, SEMA4G, SRSF4, WNT3A, WNT8A

Column: Table_5.xlsx-Table_S5_GSEA-Unnamed_122
Caption: Click here for additional data file
Genes (28): ARAF, CLDN4, CXCR5, DOCK1, ERBB2, FGFR2, GH2, H2BC4, IL2, IRS4, MAP2K2, MKNK2, MYH7B, NAGLU, NCR3, NDUFB1, NDUFS5, NDUFV1, NEDD4, OPRD1, OR4C16, ORC5, POLR3B, PPP3CB, REST, SLC9A1, SRSF3, WNT8B

Column: Table_5.xlsx-Table_S5_GSEA-Unnamed_123
Caption: Click here for additional data file
Genes (27): CCL27, CD244, DIAPH3, ERBB3, FES, FGF18, GUCY1B1, H2BC14, HCLS1, HDAC1, IL6R, ITGB7, KDR, LIFR, MECOM, NDUFB2, NDUFB8, NDUFS2, NTRK1, OPRK1, OR4C11, PTPRM, SNRPD1, TRIM32, TRIP10, UQCRB, WNT2

Column: Table_5.xlsx-Table_S5_GSEA-Unnamed_124
Caption: Click here for additional data file
Genes (27): CDK4, CHRNA7, CLDN3, FZR1, GABRA5, GUCA1C, H2BC15, HDAC2, IL18R1, ITGAV, ITPR1, KIT, NDUFB4, NDUFS6, NOS2, PIK3R1, PIK3R3, PKLR, POLR2J3, PPP1R3B, PPP3CA, PPP3CB, STK4, THOC2, VAV1, WAS, WNT3

Column: Table_5.xlsx-Table_S5_GSEA-Unnamed_125
Caption: Click here for additional data file
Genes (27): AMOTL1, BAX, CCNH, CDK5, COX6A2, CRLF2, FGFR4, GABRA6, GUCY2C, H2BC6, ITGA6, ITGB1, NDUFA10, NDUFB9, NDUFS3, NOS3, OR1E1, PIK3R2, PIK3R3, PPP3CA, PREX1, SNRPC, STK3, TNFSF4, TRIP12, WASF1, WNT5A

Column: Table_5.xlsx-Table_S5_GSEA-Unnamed_126
Caption: Click here for additional data file
Genes (27): AKT3, AVPR2, CACNA1D, CALML6, CCNB3, CLDN14, CNTN2, CREB5, ENTPD4, GIT2, H2BC7, IFNK, ITGB3, ITPR2, MAP2K1, MAPK8IP1, NDUFB5, NDUFS5, OR1E2, PIK3CA, PPIE, RGS3, RHOA, SOCS4, TNFRSF4, UBE2F, WNT6

Column: Table_5.xlsx-Table_S5_GSEA-Unnamed_127
Caption: Click here for additional data file
Genes (25): ANAPC13, CD40LG, CLDN9, COX6A1, CTNNB1, CX3CR1, CXCR4, DNM1, FGFR2, FYN, GABRA3, GRIN2C, MOS, NDUFAB1, NDUFS2, NTRK3, OR1D4, PARK7, PIK3CA, PIK3CB, PIKFYVE, PKM, SPRY2, SRSF2, VAV2

Column: Table_5.xlsx-Table_S5_GSEA-Unnamed_128
Caption: Click here for additional data file
Genes (25): CACNA1E, CCL3L3, CD40, CNTNAP1, CXCR2, CYC1, EPHA6, FAS, FBXO2, FGFR3, FZD3, GABRA4, GUCY1A1, IL6ST, ITGB4, NDUFB4, OR1D5, PIK3CB, PPP2CB, PPP2R2C, PSEN2, RAP1A, SPP1, SRSF1, UQCRH

Column: Table_5.xlsx-Table_S5_GSEA-Unnamed_129
Caption: Click here for additional data file
Genes (23): AVPR1A, CD40, COL1A1, CTNNA3, GNG8, GPR37, GRIN2D, GSK3B, GUK1, HERC4, ITGB5, KIT, LDLRAP1, MAPT, NDUFS3, NTN3, OR1A1, PDGFRB, PIK3CD, PPP2CA, SNRPB, SPRY1, UQCRFS1

Column: Table_5.xlsx-Table_S5_GSEA-Unnamed_130
Caption: Click here for additional data file
Genes (23): CHP1, CHRM5, COL1A2, CXCR1, DOCK1, EDA, EPB41L2, GABRA1, GLG1, GUCY2F, H2AC13, IL7, NDUFB5, OR5F1, PPP2R1A, PSEN1, RAP1B, RB1, RET, SHC2, SLC6A3, UQCRC2, WWP2

Column: Table_5.xlsx-Table_S5_GSEA-Unnamed_131
Caption: Click here for additional data file
Genes (23): ADK, AVPR1B, CACNA1B, CASP3, CCL28, CCR5, CDH15, CXCL14, CYC1, EPB41L1, FASLG, G6PC1, H3C13, ITGB6, LRRK2, NDUFA9, OR5AP2, PPP3CB, STAM2, TBL1X, TLN2, UBE2C, UQCRC1

Column: Table_5.xlsx-Table_S5_GSEA-Unnamed_132
Caption: Click here for additional data file
Genes (22): CDC26, CLDN14, COX11, EPB41, FGFR3, FYN, GABRA2, GHR, H2AC18, IL1A, ITPA, NDUFA7, NOS2, OR10H4, PDGFC, PIP5K1A, PPP2R1B, PPP3CA, PRKCD, PRKCZ, SIN3A, SREBF1

Column: Table_5.xlsx-Table_S5_GSEA-Unnamed_133
Caption: Click here for additional data file
Genes (22): CACNA1C, CACNA1H, COX15, EDAR, H2AC17, HCK, HERC3, HRH2, IFNL3, IRS1, ITGB7, NDUFA8, NDUFB3, NLGN4X, OR8D1, PARD3, PIAS2, PIK3CG, POLR1C, PSD3, ROCK2, VCL

Column: Table_5.xlsx-Table_S5_GSEA-Unnamed_134
Caption: Click here for additional data file
Genes (20): ASAP3, BIRC6, CACNA1G, CLDN9, CXCL8, FGFR1, IFNL1, IL24, NDUFB1, NKD1, NOS1, OR4C46, PIK3CG, PIP5K1B, PTGDR, SHC3, SNRPD1, UQCR11, URAD, VAV3

Column: Table_5.xlsx-Table_S5_GSEA-Unnamed_135
Caption: Click here for additional data file
Genes (19): CACNA1I, CNTF, DLG4, ERCC8, FGF14, FZD10, GABBR1, H2AC4, HSPA6, IRS4, ITGAV, MYLK2, NDUFA6, OR4C6, PIK3R1, POLE4, RAC2, SOCS4, VEGFA

Column: Table_5.xlsx-Table_S5_GSEA-Unnamed_136
Caption: Click here for additional data file
Genes (19): ADRA1D, ATF4, CACNA1F, CLCA2, CNTFR, FGF17, FZD5, H2AC6, ITGB1, MID1, NDUFV3, PIK3CA, PIK3R1, RAB5C, RRM1, SH2D1A, TBPL2, VEGFC, WASL

Column: Table_5.xlsx-Table_S5_GSEA-Unnamed_137
Caption: Click here for additional data file
Genes (17): ADRA1B, CACNA1S, COX6B2, DAB2, FGF16, H2AC16, ITGAX, ITGB8, NDUFB2, NKD2, OR4S2, PIK3CB, PIK3R2, POLR3D, RASGRP2, TAB1, TNFSF13B

Column: Table_5.xlsx-Table_S5_GSEA-Unnamed_138
Caption: Click here for additional data file
Genes (18): ADCY4, ADRA1A, CALML6, CHP1, COX4I2, EP300, FGF10, FOS, H2AC14, MAP2K1, OR6B2, PDGFC, PIM1, RRM2, SMURF2, TCF7L1, VAV2, VEGFB

Column: Table_5.xlsx-Table_S5_GSEA-Unnamed_139
Caption: Click here for additional data file
Genes (16): ADCY4, CUL2, GHR, H2BC1, HRAS, IFNL2, IL1B, ITGB2, ITPR1, NT5C3A, OR5D18, PXN, RUVBL1, TAOK2, TNNC1, VEGFA

Column: Table_5.xlsx-Table_S5_GSEA-Unnamed_140
Caption: Click here for additional data file
Genes (16): CCR3, CHMP3, FGF20, FSHB, GRB2, H2AC15, NDUFA10, OR5L1, PAK5, PDE8B, PIK3CD, PLCD4, PPARD, RPS6KA6, SNCA, VEGFC

Column: Table_5.xlsx-Table_S5_GSEA-Unnamed_141
Caption: Click here for additional data file
Genes (15): CCND1, CCR4, FGF11, LIF, LPAR3, MAPT, NDUFAB1, OR5D14, P2RX2, PFN4, POLR3GL, PPP3CB, PPP3R2, VEGFB, VPS37A

Column: Table_5.xlsx-Table_S5_GSEA-Unnamed_142
Caption: Click here for additional data file
Genes (15): CACNG8, CCR9, CXCR6, EGFR, FGF12, GH1, GHRHR, GNA12, ITPKA, NDUFA9, NDUFB10, NT5E, OR8U1, PDGFA, TP53

Column: Table_5.xlsx-Table_S5_GSEA-Unnamed_143
Caption: Click here for additional data file
Genes (15): ADORA2A, BCL2, CCR5, GH2, IL2RG, NDUFA7, NDUFS8, NGFR, NPR2, OR6C6, PDGFC, PPP3CA, PPP5C, PTAFR, WNT10A

Column: Table_5.xlsx-Table_S5_GSEA-Unnamed_144
Caption: Click here for additional data file
Genes (15): FGF13, GHSR, IFNW1, IL22RA2, ITPKB, NDUFA8, NDUFC1, NPR1, OR4B1, PDGFB, PPP2R5A, PPP3CC, PRKCZ, VCL, VPS37B

Column: Table_5.xlsx-Table_S5_GSEA-Unnamed_145
Caption: Click here for additional data file
Genes (15): CACNG6, CCR6, DNAH3, EGFR, GNA13, IL2RB, LIFR, MLNR, NDUFC2, OR4X2, PDE10A, PDGFA, PDGFRA, PPP2R5E, WNT4

Column: Table_5.xlsx-Table_S5_GSEA-Unnamed_146
Caption: Click here for additional data file
Genes (15): ACVRL1, ADORA2B, ARHGAP5, CBLB, CCR7, CHRM1, ENTPD6, LHB, NDUFS1, OR8D4, PPP2R5D, PPP3R1, SMAD3, TSLP, UQCR11

Column: Table_5.xlsx-Table_S5_GSEA-Unnamed_147
Caption: Click here for additional data file
Genes (15): BCAR1, CACNG7, CBL, CCR8, CHRM2, ENTPD2, ETS1, FSHR, IL4, ITPR1, NDUFA6, NDUFV2, OR4X1, PDGFB, PPP2R5C

Column: Table_5.xlsx-Table_S5_GSEA-Unnamed_148
Caption: Click here for additional data file
Genes (15): CCL4L2, CYFIP1, ENTPD5, GNAL, GRB2, IL4R, ITPR2, LHCGR, MAP2K4, NDUFB6, NDUFV3, PAK1, PPP2R5B, PSD, SMAD4

Column: Table_5.xlsx-Table_S5_GSEA-Unnamed_149
Caption: Click here for additional data file
Genes (15): ACVR2B, ATF2, CHRM4, COX6B2, ENTPD3, FZD2, GH1, HTR4, MAPK3, NDUFS4, NEDD4, OR6C65, SMAD2, SPRY3, VEGFD

Column: Table_5.xlsx-Table_S5_GSEA-Unnamed_150
Caption: Click here for additional data file
Genes (15): CHRM3, COX4I2, CRK, CXCL16, EGF, GH2, IL5, NDUFB7, NUDT5, OR6C68, PDGFRA, PDGFRB, RUNX1, SFRP5, SPHK2

Column: Table_5.xlsx-Table_S5_GSEA-Unnamed_151
Caption: Click here for additional data file
Genes (15): ACVR2A, ADORA3, CRKL, ENTPD1, GPX1, HTR5A, IKBKG, ITGB8, JMJD7-PLA2G4B, NDUFV1, OR8B4, PARD6G, PIK3CG, RAC1, SFRP4

Column: Table_5.xlsx-Table_S5_GSEA-Unnamed_152
Caption: Click here for additional data file
Genes (15): ACVR1B, CCND2, CHP1, GRIN3A, HRAS, HTR6, MAP4K3, NDUFB8, OR52E2, PFAS, RDX, SH3KBP1, SOCS7, SOS1, TBP

Column: Table_5.xlsx-Table_S5_GSEA-Unnamed_153
Caption: Click here for additional data file
Genes (14): ACVR1, AP2S1, ARFGAP2, CDC42, HRH1, HTR7, IL5RA, MAPK1, NDUFS6, NT5C1B, OR52J3, PLA2G6, PXN, WNT1

Column: Table_5.xlsx-Table_S5_GSEA-Unnamed_154
Caption: Click here for additional data file
Genes (14): ACTN2, AP2M1, APRT, CYFIP2, GRIN3B, HTR2A, IKBKG, NDUFB9, OR5D16, PIK3R1, PLA2G2E, RAB5B, RUNX1T1, VEGFD

Column: Table_5.xlsx-Table_S5_GSEA-Unnamed_155
Caption: Click here for additional data file
Genes (14): CCND3, CREB3L2, HRAS, HTR2C, IL6, MAS1, NDUFS5, OR4K1, PAK5, PLA2G10, PRPS1L1, RAB4A, TNFRSF13B, WNT7A

Column: Table_5.xlsx-Table_S5_GSEA-Unnamed_156
Caption: Click here for additional data file
Genes (14): ACTN3, CBLB, EHD4, F2, GSK3B, HTR2B, IL25, MAP4K4, NDUFS2, NDUFS8, OR4D6, PDGFA, PIK3R2, PPAT

Column: Table_5.xlsx-Table_S5_GSEA-Unnamed_157
Caption: Click here for additional data file
Genes (13): CCR1, F2R, FGF22, NDUFB10, NME7, OR5A1, P2RX6, PPP3CB, RAB5A, RPS6KA5, SOS2, TNFSF15, WNT7B

Column: Table_5.xlsx-Table_S5_GSEA-Unnamed_158
Caption: Click here for additional data file
Genes (13): AP2S1, BRAF, CBL, EPO, GCGR, GSK3A, NDUFB4, NDUFC1, NT5C, OR5D13, PAK3, PDGFB, SLC8A2

Column: Table_5.xlsx-Table_S5_GSEA-Unnamed_159
Caption: Click here for additional data file
Genes (13): ALLC, AVPR1A, CRHR2, EHD2, IKBKB, IL9R, NDUFC2, NDUFS3, OR5A2, PDGFRA, PRKCB, WNT8A, XCL2

Column: Table_5.xlsx-Table_S5_GSEA-Unnamed_160
Caption: Click here for additional data file
Genes (13): AVPR1B, CXCL1, IL2RA, ITK, NDUFV2, OR2A4, P2RY10, PLA2G4B, POLR1H, PPP3CA, RAF1, TMSB4X, WNT8B

Column: Table_5.xlsx-Table_S5_GSEA-Unnamed_161
Caption: Click here for additional data file
Genes (12): APP, BCAR1, CCL1, EHD3, GLRA2, HRH2, MAP3K11, NDUFS1, OR52K2, PRKCA, TNF, WNT2

Column: Table_5.xlsx-Table_S5_GSEA-Unnamed_162
Caption: Click here for additional data file
Genes (12): ADRA1D, AP2M1, CACNA2D2, CTNNA2, CXCL13, CXCR5, NDUFB5, NDUFS4, OR4D11, OXTR, PAK1, SHC1

Column: Table_5.xlsx-Table_S5_GSEA-Unnamed_163
Caption: Click here for additional data file
Genes (12): ADRA1B, CDK5, CRK, FGF23, GLRA1, GNG12, IFNA5, IL1A, NDUFB6, OR52M1, PAK2, SNF8

Column: Table_5.xlsx-Table_S5_GSEA-Unnamed_164
Caption: Click here for additional data file
Genes (12): ADRA1A, EZR, FAS, GLP1R, IFNA4, MYL9, NDUFV1, OR2A5, PLA2G2F, ROCK2, SRC, WNT3

Column: Table_5.xlsx-Table_S5_GSEA-Unnamed_165
Caption: Click here for additional data file
Genes (12): CRKL, CYC1, DAXX, GLP2R, GRPR, IFNA2, NDUFB7, OR8K5, RAP1A, RASSF5, RHOA, VPS4B

Column: Table_5.xlsx-Table_S5_GSEA-Unnamed_166
Caption: Click here for additional data file
Genes (12): AKT3, CD38, CDC42, CHP1, CRHR1, NDUFS6, OR6B3, PIK3R3, PRKCG, STAM2, TNFRSF6B, WNT5A

Column: Table_5.xlsx-Table_S5_GSEA-Unnamed_167
Caption: Click here for additional data file
Genes (12): ACTN2, CALML6, CHMP2A, GADD45G, GPR50, IFNA1, MYL11, NDUFB8, OR51A7, PPP3CB, RAP1B, WNT6

Column: Table_5.xlsx-Table_S5_GSEA-Unnamed_168
Caption: Click here for additional data file
Genes (11): ACTN3, CTNNB1, CXCR2, ERBB2, FGF20, GIT1, NDUFS5, OR51T1, P2RX4, PTAFR, TIAM2

Column: Table_5.xlsx-Table_S5_GSEA-Unnamed_169
Caption: Click here for additional data file
Genes (11): CCNA1, CXCR1, GRK6, NDUFB9, OR51A4, P2RX5, PF4, PPP3CA, RAC2, RELB, SOS2

Column: Table_5.xlsx-Table_S5_GSEA-Unnamed_170
Caption: Click here for additional data file
Genes (10): CACNA1H, FGF18, IL9, MAPKAPK5, OR51A2, P2RX1, PAK3, PPARG, RABEP1, RAC3

Column: Table_5.xlsx-Table_S5_GSEA-Unnamed_171
Caption: Click here for additional data file
Genes (11): CACNA1G, CCL28, CXCL2, GLRB, KDR, MAPK12, NDUFS2, OR8A1, RAF1, STK4, VPS45

Column: Table_5.xlsx-Table_S5_GSEA-Unnamed_172
Caption: Click here for additional data file
Genes (11): CACNA1I, CXCL3, IL7R, MYLK2, OR51L1, P2RX3, PAK2, RAB11FIP3, RELA, STK36, TP53

Column: Table_5.xlsx-Table_S5_GSEA-Unnamed_173
Caption: Click here for additional data file
Genes (11): CLTA, CXCL8, CYSLTR2, FZD10, GNA12, MYL9, NDUFB4, NPY4R, OR5AS1, PF4V1, PPP1CA

Column: Table_5.xlsx-Table_S5_GSEA-Unnamed_174
Caption: Click here for additional data file
Genes (11): CCKAR, CLTB, FZD5, GRK6, HSPA8, IL12RB1, LHCGR, MAPK3, NDUFS3, OR1B1, RHOA

Column: Table_5.xlsx-Table_S5_GSEA-Unnamed_175
Caption: Click here for additional data file
Genes (10): ARHGAP35, BRS3, CLTC, HSPB1, IL12B, NDUFB5, OR1J1, PIK3CA, PTEN, TBXA2R

Column: Table_5.xlsx-Table_S5_GSEA-Unnamed_176
Caption: Click here for additional data file
Genes (11): CHMP4C, CYC1, F2RL1, IL13, INS, MYLK3, OR10G7, PIK3CB, PIK3R3, PTPRR, RAC1

Column: Table_5.xlsx-Table_S5_GSEA-Unnamed_177
Caption: Click here for additional data file
Genes (11): CLTA, CXCL9, GRK4, HRH1, IL12RB2, LAMTOR3, MYL11, OR10G4, SOS1, TAAR1, TCF7L1

Column: Table_5.xlsx-Table_S5_GSEA-Unnamed_178
Caption: Click here for additional data file
Genes (11): CCKBR, CHP1, CLTB, GADD45A, IL11RA, MAPK1, OR5M1, PARD3, PIK3CD, RAC2, RALGDS

Column: Table_5.xlsx-Table_S5_GSEA-Unnamed_179
Caption: Click here for additional data file
Genes (11): CALML6, CLTC, GRK5, IL12A, MAPK8, MCHR2, NCF1, NGF, OR5M10, PTCH1, WASL

Column: Table_5.xlsx-Table_S5_GSEA-Unnamed_180
Caption: Click here for additional data file
Genes (10): ASAP1, CHRM5, DDIT3, EGFR, ELMO1, F2RL2, HDAC1, KDR, MITF, OR6M1

Column: Table_5.xlsx-Table_S5_GSEA-Unnamed_181
Caption: Click here for additional data file
Genes (10): CTNNA3, GSK3B, HDAC2, MAP3K14, NTRK1, NTSR1, OR6X1, RAC3, SHC2, TNFRSF1B

Column: Table_5.xlsx-Table_S5_GSEA-Unnamed_182
Caption: Click here for additional data file
Genes (10): EPN1, FOS, IFNA17, MYLK2, NMBR, OR8G5, PPBP, TAOK1, TBPL1, TNR

Column: Table_5.xlsx-Table_S5_GSEA-Unnamed_183
Caption: Click here for additional data file
Genes (9): EGF, GRK4, HTT, LAMA1, OR12D3, PDGFA, SSH3, TAAR9, TNFRSF1A

Column: Table_5.xlsx-Table_S5_GSEA-Unnamed_184
Caption: Click here for additional data file
Genes (8): FGF22, IFNA21, LAMA3, LPAR6, OR5M9, PARD3, PIAS3, PPP1CA

Column: Table_5.xlsx-Table_S5_GSEA-Unnamed_185
Caption: Click here for additional data file
Genes (8): GRK5, MAPK3, NKX3-1, OR5B17, P2RY4, PDGFB, TNFRSF18, TNXB

Column: Table_5.xlsx-Table_S5_GSEA-Unnamed_186
Caption: Click here for additional data file
Genes (8): ARHGAP35, IFNA6, ITGA3, LAMA2, NLK, OR1L8, P2RY6, PIK3CG

Column: Table_5.xlsx-Table_S5_GSEA-Unnamed_187
Caption: Click here for additional data file
Genes (8): APC2, CCR3, INSRR, ITGA6, OR10Q1, PDGFRA, PIK3R1, S1PR1

Column: Table_5.xlsx-Table_S5_GSEA-Unnamed_188
Caption: Click here for additional data file
Genes (8): ARPC2, ITGA2, ITGA2B, OR1N2, P2RY11, PRKACA, TNFRSF12A, VAV3

Column: Table_5.xlsx-Table_S5_GSEA-Unnamed_189
Caption: Click here for additional data file
Genes (8): CREBBP, FGF19, IFNA7, LPAR1, LYN, OR1N1, PRKACB, SRC

Column: Table_5.xlsx-Table_S5_GSEA-Unnamed_190
Caption: Click here for additional data file
Genes (8): CCR4, COL4A6, ITGA1, OR8J1, PAK1, PIK3R2, RAC1, S1PR3

Column: Table_5.xlsx-Table_S5_GSEA-Unnamed_191
Caption: Click here for additional data file
Genes (7): IFNA8, OR51V1, PDGFRB, PIK3CA, PRKACG, RXFP2, SOS1

Column: Table_5.xlsx-Table_S5_GSEA-Unnamed_192
Caption: Click here for additional data file
Genes (7): CCR5, CRK, EDNRA, MAPK1, MMP2, OR1S2, PIK3CB

Column: Table_5.xlsx-Table_S5_GSEA-Unnamed_193
Caption: Click here for additional data file
Genes (7): BRCA2, CDC25B, GSN, HTR1D, IFNA10, OR1S1, PIK3CD

Column: Table_5.xlsx-Table_S5_GSEA-Unnamed_194
Caption: Click here for additional data file
Genes (7): CCR6, COL4A1, CRKL, EGFR, OR9Q1, P2RY1, SHC2

Column: Table_5.xlsx-Table_S5_GSEA-Unnamed_195
Caption: Click here for additional data file
Genes (7): COL6A6, EGF, HTR1B, IFNA13, MAP3K13, MMP1, OR8U3

Column: Table_5.xlsx-Table_S5_GSEA-Unnamed_196
Caption: Click here for additional data file
Genes (7): BRAF, CCR7, MYLK3, OR9Q2, P2RX7, PLA2G2D, SSH1

Column: Table_5.xlsx-Table_S5_GSEA-Unnamed_197
Caption: Click here for additional data file
Genes (7): CDC42, COL4A2, FYN, HTR1E, IFNA14, NCKAP1L, OR8B12

Column: Table_5.xlsx-Table_S5_GSEA-Unnamed_198
Caption: Click here for additional data file
Genes (7): CCR8, CTSG, MMP9, OR8K3, PIK3CG, RASGRP1, RRAS

Column: Table_5.xlsx-Table_S5_GSEA-Unnamed_199
Caption: Click here for additional data file
Genes (7): ARAF, CACNA2D1, IFNA16, MLH1, OR8K1, P2RY2, PIK3R1

Column: Table_5.xlsx-Table_S5_GSEA-Unnamed_200
Caption: Click here for additional data file
Genes (7): CACNB1, COL4A4, GNG12, HTR1A, IL26, OR6T1, PIK3R2

Column: Table_5.xlsx-Table_S5_GSEA-Unnamed_201
Caption: Click here for additional data file
Genes (6): CXCL16, GZMA, MRAS, OR10S1, SPI1, SRF

Column: Table_5.xlsx-Table_S5_GSEA-Unnamed_202
Caption: Click here for additional data file
Genes (6): CACNB2, EDNRB, IKBKB, IL10, ITGA6, OR1K1

Column: Table_5.xlsx-Table_S5_GSEA-Unnamed_203
Caption: Click here for additional data file
Genes (6): CHRM1, DIAPH2, EDA2R, MDM2, OR4D5, SOS2

Column: Table_5.xlsx-Table_S5_GSEA-Unnamed_204
Caption: Click here for additional data file
Genes (6): ARNT2, CACNB3, CHRNA10, IL10RA, ITGA2, OR2A2

Column: Table_5.xlsx-Table_S5_GSEA-Unnamed_205
Caption: Click here for additional data file
Genes (6): CACNB4, CHRM2, IL10RB, ITGA1, ITGAV, OR8H2

Column: Table_5.xlsx-Table_S5_GSEA-Unnamed_206
Caption: Click here for additional data file
Genes (6): CHRM4, CHUK, EPOR, ITGB1, OR8H3, TIAM2

Column: Table_5.xlsx-Table_S5_GSEA-Unnamed_207
Caption: Click here for additional data file
Genes (6): AKT3, CACNG1, CHRM3, IL11, OR10G9, PIK3CA

Column: Table_5.xlsx-Table_S5_GSEA-Unnamed_208
Caption: Click here for additional data file
Genes (6): EGLN2, IL3RA, LTB4R2, OR5T1, PIK3CB, PRKCB

Column: Table_5.xlsx-Table_S5_GSEA-Unnamed_209
Caption: Click here for additional data file
Genes (6): DAPK3, IL3, OR5T3, PIK3CD, RAF1, TAAR8

Column: Table_5.xlsx-Table_S5_GSEA-Unnamed_210
Caption: Click here for additional data file
Genes (6): ARHGEF1, CNR2, EGLN3, IL2RG, OR5T2, PRKCA

Column: Table_5.xlsx-Table_S5_GSEA-Unnamed_211
Caption: Click here for additional data file
Genes (6): CNR1, DAPK1, EGFR, MYLK3, OR56A4, TNF

Column: Table_5.xlsx-Table_S5_GSEA-Unnamed_212
Caption: Click here for additional data file
Genes (6): CYSLTR1, IL2RB, OR5B21, PAK2, PIAS1, PIK3CG

Column: Table_5.xlsx-Table_S5_GSEA-Unnamed_213
Caption: Click here for additional data file
Genes (6): CALCR, CCR1, FGF20, MKNK1, OR56A1, PIK3R1

Column: Table_5.xlsx-Table_S5_GSEA-Unnamed_214
Caption: Click here for additional data file
Genes (6): GNRHR, OR8H1, PIK3R2, PLA2G3, RELA, XCL2

Column: Table_5.xlsx-Table_S5_GSEA-Unnamed_215
Caption: Click here for additional data file
Genes (5): APPL1, GABBR2, IFNGR2, OR51F1, PRKCG

Column: Table_5.xlsx-Table_S5_GSEA-Unnamed_216
Caption: Click here for additional data file
Genes (5): EGF, FH, OR10G8, PTPN7, TAAR5

Column: Table_5.xlsx-Table_S5_GSEA-Unnamed_217
Caption: Click here for additional data file
Genes (5): CALML6, CCL1, LPAR2, RAPGEF2, VEGFA

Column: Table_5.xlsx-Table_S5_GSEA-Unnamed_218
Caption: Click here for additional data file
Genes (5): HSP90AA1, HSPA1L, OR52N1, TNFRSF10A, VIPR2

Column: Table_5.xlsx-Table_S5_GSEA-Unnamed_219
Caption: Click here for additional data file
Genes (5): CACNA1A, IFNG, OR5M8, VEGFC, VIPR1

Column: Table_5.xlsx-Table_S5_GSEA-Unnamed_220
Caption: Click here for additional data file
Genes (5): GPR156, HSPA1B, IFNGR1, OR5M3, VEGFB

Column: Table_5.xlsx-Table_S5_GSEA-Unnamed_221
Caption: Click here for additional data file
Genes (5): OR5M11, RAC2, TAAR2, TNFRSF10D, WNT5B

Column: Table_5.xlsx-Table_S5_GSEA-Unnamed_222
Caption: Click here for additional data file
Genes (5): CCND1, GRM4, HSPA2, IFNB1, OR5K2

Column: Table_5.xlsx-Table_S5_GSEA-Unnamed_223
Caption: Click here for additional data file
Genes (5): CACNA1D, GRM5, OR51B4, TNFRSF11A, TRAF4

Column: Table_5.xlsx-Table_S5_GSEA-Unnamed_224
Caption: Click here for additional data file
Genes (5): BCL2, CACNA1E, GRM2, OR13D1, TNFRSF10B

Column: Table_5.xlsx-Table_S5_GSEA-Unnamed_225
Caption: Click here for additional data file
Genes (5): IFNAR1, KISS1R, OR52A5, PDGFA, RAC3

Column: Table_5.xlsx-Table_S5_GSEA-Unnamed_226
Caption: Click here for additional data file
Genes (5): CACNA1B, FGF22, GRM3, OR51M1, TNFRSF10C

Column: Table_5.xlsx-Table_S5_GSEA-Unnamed_227
Caption: Click here for additional data file
Genes (5): GRM8, HSPA1A, IFNAR2, OR4D9, PDGFB

Column: Table_5.xlsx-Table_S5_GSEA-Unnamed_228
Caption: Click here for additional data file
Genes (5): BCL2L1, CHRNG, IL1RAP, OR51B6, PLA2G12B

Column: Table_5.xlsx-Table_S5_GSEA-Unnamed_229
Caption: Click here for additional data file
Genes (5): CACNA1C, CHRNE, IL1B, OR4D10, PDGFRA

Column: Table_5.xlsx-Table_S5_GSEA-Unnamed_230
Caption: Click here for additional data file
Genes (5): AMHR2, DUSP8, GRM6, MSH2, OR5AN1

Column: Table_5.xlsx-Table_S5_GSEA-Unnamed_231
Caption: Click here for additional data file
Genes (5): CACNA1F, CHRND, IL1R1, OR4F17, VHL

Column: Table_5.xlsx-Table_S5_GSEA-Unnamed_232
Caption: Click here for additional data file
Genes (5): AMH, CACNA1S, HRH3, OR51G2, VEGFD

Column: Table_5.xlsx-Table_S5_GSEA-Unnamed_233
Caption: Click here for additional data file
Genes (5): GRM7, IL2RA, MAP4K1, OR5AR1, RALBP1

Column: Table_5.xlsx-Table_S5_GSEA-Unnamed_234
Caption: Click here for additional data file
Genes (5): GRM1, HSP90AB1, IL20RB, OR2AE1, TNFRSF1A

Column: Table_5.xlsx-Table_S5_GSEA-Unnamed_235
Caption: Click here for additional data file
Genes (5): CHRNA9, DUSP9, IL21, MSH3, OR51E2

Column: Table_5.xlsx-Table_S5_GSEA-Unnamed_236
Caption: Click here for additional data file
Genes (5): CRK, F2RL3, OR4F16, PPM1A, TNFSF18

Column: Table_5.xlsx-Table_S5_GSEA-Unnamed_237
Caption: Click here for additional data file
Genes (5): CHRNA6, CYCS, IL2, OR51Q1, PPM1B

Column: Table_5.xlsx-Table_S5_GSEA-Unnamed_238
Caption: Click here for additional data file
Genes (5): CHRNA5, CRKL, IL20RA, MAPK3, OR51G1

Column: Table_5.xlsx-Table_S5_GSEA-Unnamed_239
Caption: Click here for additional data file
Genes (5): BMPR2, CCNE1, GRIK5, OR2Z1, RPS6KA4

Column: Table_5.xlsx-Table_S5_GSEA-Unnamed_240
Caption: Click here for additional data file
Genes (5): BMPR1A, CACNA2D4, CHRNA4, DCC, OR51I1

Column: Table_5.xlsx-Table_S5_GSEA-Unnamed_241
Caption: Click here for additional data file
Genes (5): CDC42, GRIN1, HSPA6, IL6R, OR51I2

Column: Table_5.xlsx-Table_S5_GSEA-Unnamed_242
Caption: Click here for additional data file
Genes (5): BMPR1B, CDH1, GRIN2A, MAPK7, OR52D1

Column: Table_5.xlsx-Table_S5_GSEA-Unnamed_243
Caption: Click here for additional data file
Genes (5): CHRNA7, CRLF2, FGF19, OR52H1, SOS2

Column: Table_5.xlsx-Table_S5_GSEA-Unnamed_244
Caption: Click here for additional data file
Genes (5): E2F1, GRIN2B, IL6ST, OR5V1, RAC1

Column: Table_5.xlsx-Table_S5_GSEA-Unnamed_245
Caption: Click here for additional data file
Genes (5): CHRNA1, CHUK, IFNK, OR2B2, SOS1

Column: Table_5.xlsx-Table_S5_GSEA-Unnamed_246
Caption: Click here for additional data file
Genes (5): CLCA1, GRIN2C, IL7, MAPK1, ZBTB16

Column: Table_5.xlsx-Table_S5_GSEA-Unnamed_247
Caption: Click here for additional data file
Genes (5): CHRM5, DUSP14, OR1I1, PF4, RAF1

Column: Table_5.xlsx-Table_S5_GSEA-Unnamed_248
Caption: Click here for additional data file
Genes (5): CXCL2, GRIN2D, MAP4K2, OR52E4, PRKCB

Column: Table_5.xlsx-Table_S5_GSEA-Unnamed_249
Caption: Click here for additional data file
Genes (5): CHRNA3, CXCL3, MAPK8, PRKCA, PRKX

Column: Table_5.xlsx-Table_S5_GSEA-Unnamed_250
Caption: Click here for additional data file
Genes (5): BMP2, CHRNA2, EGFR, OR52N2, SLC2A1

Column: Table_5.xlsx-Table_S5_GSEA-Unnamed_251
Caption: Click here for additional data file
Genes (5): CEBPA, MAPKAPK2, NR3C1, OR52E6, PF4V1

Column: Table_5.xlsx-Table_S5_GSEA-Unnamed_252
Caption: Click here for additional data file
Genes (5): BMP7, EGF, FADD, OR52N5, S1PR2

Column: Table_5.xlsx-Table_S5_GSEA-Unnamed_253
Caption: Click here for additional data file
Genes (5): IFNL3, LTB4R, OR2J3, RHOA, RRAS

Column: Table_5.xlsx-Table_S5_GSEA-Unnamed_254
Caption: Click here for additional data file
Genes (5): GRIK4, IFNL1, OR2B3, RAD51, TAOK3

Column: Table_5.xlsx-Table_S5_GSEA-Unnamed_255
Caption: Click here for additional data file
Genes (5): ELOC, GNG12, OR52N4, P2RY8, TNFRSF21

Column: Table_5.xlsx-Table_S5_GSEA-Unnamed_257
Caption: Click here for additional data file
Genes (5): CHRNB2, ELOB, IFNL2, IL1B, OR52E8

Column: Table_5.xlsx-Table_S5_GSEA-Unnamed_258
Caption: Click here for additional data file
Genes (5): CHRNB3, CXCL8, FASLG, MRAS, OR9G1

Column: Table_5.xlsx-Table_S5_GSEA-Unnamed_259
Caption: Click here for additional data file
Genes (5): CHRNB4, IFNW1, NTF3, OR13J1, RAC2

Column: Table_5.xlsx-Table_S5_GSEA-Unnamed_260
Caption: Click here for additional data file
Genes (5): DVL3, IL1R1, OR8J3, P2RX2, PPBP

Column: Table_5.xlsx-Table_S5_GSEA-Unnamed_261
Caption: Click here for additional data file
Genes (5): ERBB2, OR5B12, S1PR4, TP53, TSLP

Column: Table_5.xlsx-Table_S5_GSEA-Unnamed_262
Caption: Click here for additional data file
Genes (5): DVL2, FAS, IL4, OR56A3, P2RY13

Column: Table_5.xlsx-Table_S5_GSEA-Unnamed_263
Caption: Click here for additional data file
Genes (5): BID, IL4R, NR4A1, OR56A5, SCTR

Column: Table_5.xlsx-Table_S5_GSEA-Unnamed_264
Caption: Click here for additional data file
Genes (5): IL5, OR51B2, P2RX6, PLA2G2C, TGFA

Column: Table_5.xlsx-Table_S5_GSEA-Unnamed_265
Caption: Click here for additional data file
Genes (5): FASLG, IL5RA, OR5AK2, P2RY14, RAC3

Column: Table_5.xlsx-Table_S5_GSEA-Unnamed_266
Caption: Click here for additional data file
Genes (5): IL6, NPFFR1, NTRK2, OR52L1, RXRB
